Paper: PMC8093600
Gene lists read by software from the paper's tables and supplementary files (Rummagene). Names were converted to human gene symbols, whatever the organism studied; row order is not kept.

Column: NIHMS1694746-supplement-Supplementary_file.xlsx-CVD_Variants-Gene_Symbol
Caption: These key results from the extracted studies included in this review are summarised in **Supplementary File 1**
Genes (14): ABCB1, ABCG2, APOE, CALU, CES1, CYP2C19, CYP2C9, CYP4F2, EPHX1, GGCX, P2RY12, PROZ, SLCO1B1, VKORC1

Column: NIHMS1694746-supplement-Supplementary_file.xlsx-MetS_Variants-Gene_Symbol
Caption: These key results from the extracted studies included in this review are summarised in **Supplementary File 1**
Genes (8): ABCB1, CYP2C19, CYP2C9, CYP3A5, HMGCR, LEP, MMP2, VKORC1

Column: NIHMS1694746-supplement-Supplementary_file.xlsx-Cancer_Variants-Gene_Symbol
Caption: These key results from the extracted studies included in this review are summarised in **Supplementary File 1**
Genes (9): ABCB1, COMT, CYP3A5, DPYD, FOXM1, MDM2, OPRM1, SLCO1B3, TP53

Column: NIHMS1694746-supplement-Supplementary_file.xlsx-Infectious_HCV_Variants-Gene_Symbol
Caption: These key results from the extracted studies included in this review are summarised in **Supplementary File 1**
Genes (13): AADAC, ABCB1, CES1, CYP2A6, CYP2B6, CYP2E1, HLA-A, HLA-B, IFNL3, NAT2, NR1I2, SLCO1B1, UGT2B7

Column: NIHMS1694746-supplement-Supplementary_file.xlsx-Kidney_Variants-Gene_Symbol
Caption: These key results from the extracted studies included in this review are summarised in **Supplementary File 1**
Genes (5): ABCB1, ADRB2, CYP3A4, CYP3A5, POR

Column: NIHMS1694746-supplement-Supplementary_file.xlsx-Mental_Variants-Gene_Symbol
Caption: These key results from the extracted studies included in this review are summarised in **Supplementary File 1**
Genes (10): ABCB1, CNR1, COMT, CRHBP, DTNBP1, FKBP5, GNB3, GRM3, HTR2A, UPP2
